Source: Rummagene, which extracts columns of genes from supplementary tables. Genes are given as human symbols even where the study used another organism, and not in the table's order.

Genes (2334): AAK1 AASS ABCA1 ABCA10 ABCA5 ABCA6 ABCA8 ABCA9 ABCB11 ABCC1 ABCC9 ABI1 ABI3BP ABL1 ABL2 ABLIM1 ABTB2 ACACA ACACB ACAD11 ACADL ACBD6 ACE ACKR3 ACSL1 ACSL3 ACSS3 ACTB ACTG1 ACVR2A ACYP2 ADAM10 ADAM12 ADAM17 ADAM22 ADAM33 ADAMTS1 ADAMTS15 ADAMTS16 ADAMTS19 ADAMTS5 ADAMTS6 ADAMTSL1 ADAMTSL3 ADAMTSL4 ADCY2 ADCY9 ADD1 ADD3 ADGRA3 ADGRB3 ADGRD1 ADGRG2 ADGRG6 ADGRL2 ADGRL3 ADH1B ADH5 ADI1 ADIRF ADK AEBP1 AEBP2 AFAP1 AFAP1L1 AFDN AFF1 AFF3 AFF4 AFG2A AGAP1 AGO3 AHI1 AHNAK AHR AKAP12 AKAP13 AKT3 ALCAM ALDH1A1 ALDH1A2 ALDH1A3 ALDH2 ALG13 ALMS1 ALPK1 AMBRA1 ANGPT1 ANK2 ANK3 ANKAR ANKFN1 ANKHD1 ANKIB1 ANKRD11 ANKRD12 ANKRD17 ANKRD28 ANKRD36 ANKRD36C ANKRD44 ANKS1B ANKUB1 ANO6 ANTXR1 ANTXR2 ANXA1 ANXA2 ANXA5 AOPEP AOX1 AP3B1 APBA1 APBB1IP APBB2 APCDD1 APLP2 APOD APP APRT AR ARB2A ARF1 ARFGEF1 ARHGAP10 ARHGAP12 ARHGAP15 ARHGAP17 ARHGAP20 ARHGAP21 ARHGAP24 ARHGAP26 ARHGAP28 ARHGAP29 ARHGAP32 ARHGAP42 ARHGAP6 ARHGDIA ARHGEF10 ARHGEF12 ARHGEF28 ARHGEF3 ARID1B ARID2 ARID4B ARID5B ARIH1 ARL1 ARL15 ARL17B ARL2 ARL6IP4 ARL6IP5 ARL6IP6 ARLN ARMCX4 ARMH4 ARPC3 ARPC5 ARRDC3 ASAP2 ASB3 ASCC3 ASH1L ASTN2 ASXL3 ATAD2B ATE1 ATF3 ATF7 ATG10 ATG2B ATG7 ATOH8 ATOSA ATP11A ATP13A3 ATP1A1 ATP1B3 ATP2B1 ATP2C1 ATP5F1B ATP5F1D ATP5F1E ATP5IF1 ATP5MC3 ATP5ME ATP5MG ATP5MJ ATP5MK ATP5PF ATP6AP2 ATP6V0C ATP6V0E1 ATP6V1G1 ATP8A1 ATP8B1 ATP9B ATR ATRAID ATRNL1 ATRX ATXN1 ATXN10 ATXN2 ATXN3 ATXN7L1 AUH AUTS2 AVL9 AXL B2M B4GALT1 BABAM2 BACH1 BACH2 BAZ2B BBOX1 BBS9 BBX BCAS3 BCAT1 BCKDHB BCL2 BCL2L14 BCL6 BCLAF1 BEX3 BICC1 BICD1 BICRAL BIRC6 BLOC1S1 BLTP1 BLVRB BMERB1 BMP6 BMPER BMPR1A BMPR1B BMPR2 BNC2 BOC BPTF BRAF BRD10 BRINP3 BRWD1 BRWD3 BSG BTAF1 BTBD9 BTD BTF3 BTG2 BTRC BZW1 C12orf57 C12orf60 C14orf132 C14orf39 C17orf58 C1QTNF7 C1R C1RL C1S C1orf21 C3 C6 C6orf62 C7 C8orf34 CAB39L CACHD1 CACNA1C CACNA2D1 CACNA2D3 CACNB2 CACNB4 CADM2 CADM3 CADPS CADPS2 CALCRL CALD1 CALM1 CALM2 CALR CAMK1D CAMK2D CAMKMT CAMSAP2 CANX CAPN2 CAPNS1 CAPS2 CARMIL1 CASK CAST CAV1 CAV2 CAVIN1 CAVIN3 CBFA2T2 CBLB CBR4 CBX6 CCDC102B CCDC14 CCDC171 CCDC178 CCDC192 CCDC39 CCDC6 CCDC7 CCDC80 CCDC91 CCN1 CCN2 CCN3 CCN5 CCNH CCNL1 CCNY CCSER2 CD151 CD164 CD248 CD34 CD36 CD44 CD55 CD59 CD63 CD74 CD81 CD9 CD99 CDC42 CDC42BPA CDC42BPB CDC7 CDCP1 CDH10 CDH11 CDH12 CDH13 CDH18 CDH19 CDH6 CDK13 CDK14 CDK17 CDK6 CDKAL1 CDKN1C CDON CDR2 CEBPD CELF2 CEMIP CENPP CEP112 CEP126 CEP128 CEP170 CEP192 CEP83 CEP85L CEP95 CFAP161 CFAP299 CFB CFD CFH CFL1 CFLAR CGNL1 CHCHD2 CHD1 CHD2 CHD6 CHD9 CHL1 CHMP2A CHRDL1 CHRM3 CHST11 CHST15 CHSY3 CIRBP CKAP4 CKB CLASP1 CLASP2 CLEC16A CLEC3B CLIC1 CLIP1 CLIP4 CLMP CLU CMIP CMSS1 CNBD1 CNBP CNKSR2 CNN3 CNOT4 CNTLN CNTN1 CNTN3 CNTN4 CNTN5 CNTN6 COA1 COBLL1 COG5 COG6 COL11A1 COL12A1 COL14A1 COL15A1 COL1A1 COL1A2 COL21A1 COL24A1 COL28A1 COL3A1 COL4A1 COL4A2 COL4A4 COL4A5 COL5A2 COL6A1 COL6A2 COL6A3 COL6A6 COL8A1 COLEC12 COMMD1 COMMD10 COMMD6 COP1 CORO1C COX4I1 COX5B COX6A1 COX6B1 COX6C COX7A1 COX7A2 COX7C COXFA4 CP CPE CPEB3 CPED1 CPLANE1 CPNE8 CPQ CPXM2 CRACD CRADD CREB5 CRIM1 CRIP1 CRISPLD2 CRLF3 CRY1 CRY2 CRYAB CRYBG3 CSF1 CSF3R CSGALNACT1 CSMD1 CSRNP1 CSRNP3 CST3 CSTB CSTPP1 CTBP2 CTDSPL CTHRC1 CTIF CTNNA1 CTNNB1 CTNND1 CTNND2 CTSB CTSD CTSF CTSK CTSL CUX1 CXCL12 CXCL14 CYB5A CYB5R3 CYBA CYBRD1 CYP1B1 CYP4B1 CYP7B1 CYRIA DAAM2 DAB2 DACH1 DAD1 DAPK1 DAPK2 DBI DBN1 DCAF6 DCDC1 DCHS2 DCLK1 DCN DDAH2 DDHD1 DDR2 DDX17 DDX24 DDX3X DDX5 DDX60L DEK DENND1A DENND1B DENND2A DENND2B DENND4A DENND4C DENND5A DENND5B DENND6A DEPTOR DHRS3 DHRS7 DHRSX DIAPH1 DIAPH2 DIO2 DIP2C DIS3L2 DISC1 DISP1 DKK2 DKK3 DLC1 DLG1 DLG2 DLGAP1 DLGAP2 DLGAP4 DMD DMGDH DMTF1 DMXL1 DMXL2 DNAAF9 DNAH14 DNAJA1 DNAJC8 DNM1 DNM3 DNMBP DOCK1 DOCK10 DOCK4 DOCK5 DOCK7 DOCK8 DOK6 DOP1A DPH6 DPP4 DPT DPYD DPYSL2 DPYSL3 DRC8 DSCAML1 DSE DST DSTN DUSP1 DYM DYNC1H1 DYNC1I1 DYNC2H1 DYNLL1 DYRK1A EBF1 EBF2 EBF3 EBNA1BP2 ECE1 ECHDC2 ECRG4 EDA EDF1 EEA1 EEF1A1 EEF1B2 EEF1D EEF1G EEF2 EEF2K EEPD1 EFCAB13 EFEMP1 EFHD1 EFNA5 EGFR EGR1 EHBP1 EHMT1 EID1 EIF1 EIF1AX EIF2S2 EIF4G2 EIF4G3 ELF1 ELF2 ELL2 ELMO1 ELN ELOB ELOVL6 ELP4 EMC3 EMC7 EMCN EMILIN2 EML4 EMP1 EMP3 ENAH ENO1 ENOSF1 ENPEP ENPP6 ENTREP2 EPB41 EPB41L2 EPB41L3 EPB41L4A EPB41L4B EPB41L5 EPC1 EPC2 EPHA3 EPHA6 EPHA7 EPHB1 EPHB2 EPHX1 EPS15 EPS8 EPSTI1 ERBIN ERC1 ERC2 ERCC1 ERCC6 ERCC6L2 ERG ERICH1 ERP29 ERRFI1 ESR1 ESRRG ETFB ETV6 EVA1C EVC2 EVI5 EXOC4 EXOC6 EXOC6B EXT1 EYA1 EYA2 EYA4 EYS F10 F13A1 F3 FABP4 FAF1 FAM107B FAM110B FAM117B FAM120B FAM135A FAM13A FAM13B FAM149A FAM171A1 FAM184A FAM227B FAR2 FARS2 FAT4 FAU FAXDC2 FBLN1 FBLN2 FBLN5 FBN1 FBXL14 FBXL17 FBXL2 FBXL20 FBXL7 FBXO11 FBXO42 FBXW4 FBXW7 FCGRT FCHSD2 FER FGD4 FGD5 FGF10 FGF12 FGF14 FGF7 FGF9 FGFR1 FGL2 FHIT FHL1 FHL2 FHOD3 FIGN FILIP1 FILIP1L FIS1 FKBP5 FKBP9 FLNA FLNB FLRT2 FMN2 FMNL2 FMO2 FN1 FNBP4 FNDC3A FNDC3B FNIP1 FNIP2 FOCAD FOS FOSB FOSL2 FOXC1 FOXJ3 FOXN3 FOXO1 FOXO3 FOXP1 FOXP2 FREM1 FRMD4A FRS2 FRY FRYL FSTL1 FTH1 FTL FTO FUT8 FXYD1 FYB1 FYN G0S2 GAB1 GAB2 GABARAP GABARAPL1 GABARAPL2 GALNT12 GALNT13 GALNT15 GALNT16 GALNT2 GANC GAPDH GAREM1 GAS1 GAS6 GAS7 GATAD2B GBE1 GBF1 GBP1 GDF6 GFPT2 GHR GIGYF2 GJA1 GLI2 GLI3 GLIS3 GLS GLT8D1 GLUD1 GLUL GMDS GMNN GNAI2 GNAQ GNAS GNB2 GNG11 GNS GOLGA4 GPATCH2 GPATCH8 GPC3 GPC5 GPC6 GPCPD1 GPHA2 GPHN GPNMB GPRC5A GPRC5B GPSM2 GPX3 GPX4 GPX8 GRAMD2B GRB10 GREB1L GREM2 GRID1 GRID2 GRIK1 GRIK2 GRIN2B GRIN3A GRIP1 GRK5 GRM7 GRN GSE1 GSK3B GSN GSTM3 GSTP1 GTF2B GUCY1A1 GUCY1A2 GUK1 GULP1 H1-10 H2AJ H2AZ1 H3-3A H3-3B H4C3 HAS2 HBA1 HBA2 HBB HDAC4 HDAC7 HDAC8 HEATR5A HECTD4 HECW2 HEG1 HELZ HERC1 HERC4 HGF HIBADH HIBCH HIC1 HIF3A HINT1 HIPK3 HIVEP1 HIVEP2 HLA-A HLA-B HLA-C HLA-E HMCN1 HMGB1 HMGN2 HNRNPA0 HNRNPA1 HNRNPA2B1 HNRNPK HNRNPLL HNRNPU HRH1 HS6ST3 HSBP1 HSD17B4 HSP90AA1 HSP90AB1 HSP90B1 HSPA1A HSPA5 HSPA8 HSPB1 HSPB8 HSPE1 HSPG2 HTRA3 HUNK HYCC1 ICAM1 ID1 ID3 IER2 IER5L IFIT1 IFITM2 IFITM3 IFRD1 IFT88 IGDCC4 IGF1 IGF1R IGF2BP2 IGFBP4 IGFBP5 IGFBP6 IGFBP7 IGSF11 IL12RB2 IL15 IL16 IL18 IL1R1 IL1RAPL1 IL7 IMMP2L INPP4B INTS6 INVS IQCH IQCN IQGAP2 IRAK3 IRF1 IRF2BP2 IRF4 ISCU ISLR ISM1 ITCH ITFG1 ITGA1 ITGA11 ITGA5 ITGA6 ITGA8 ITGA9 ITGB1 ITGB5 ITGBL1 ITM2A ITM2B ITPKC ITPR2 ITPR3 ITSN2 JAG1 JAK1 JAZF1 JDP2 JMJD1C JUN JUNB JUND KANK1 KANSL1 KANSL1L KAT6A KAT6B KATNAL1 KAZN KCNB2 KCND2 KCNIP1 KCNIP4 KCNK10 KCNMB2 KCNT2 KCTD8 KDELR2 KDM2A KDM4B KDM4C KDM6A KDM7A KHDRBS2 KIAA0319L KIAA0825 KIAA1217 KIAA1328 KIAA1671 KIAA1755 KIF13A KIF13B KIF1B KIRREL1 KLF12 KLF2 KLF3 KLF4 KLF9 KLHDC1 KLHL13 KLHL29 KLRD1 KMT2C KRT10 KRTCAP2 L3MBTL4 LAMA2 LAMA4 LAMB1 LAMB2 LAMC1 LAMP1 LAPTM4A LARGE1 LARP1B LCOR LDB2 LDHA LDLRAD3 LDLRAD4 LEPR LEPROT LGALS1 LGALS3 LGALS3BP LGMN LGR4 LHFPL3 LHFPL6 LIFR LIMCH1 LIMS1 LINGO2 LITAF LMAN2 LMNA LMO3 LMX1A LONRF1 LOX LPAR1 LPCAT2 LPP LRBA LRCH1 LRCH3 LRFN5 LRIG1 LRMDA LRP1 LRP10 LRP1B LRPAP1 LRRC17 LRRC2 LRRC8C LRRC8D LRRFIP1 LRRFIP2 LRRK2 LRRN1 LRRN4CL LSAMP LSP1 LTBP1 LTBP2 LTBP3 LTBP4 LUC7L2 LUC7L3 LUM LURAP1L LUZP2 LY6E LYPLAL1 LYST LYZ MACF1 MACROD2 MAF MAFF MAGED2 MAGI1 MAGI2 MAGI3 MALRD1 MAML2 MAML3 MAMLD1 MAN1A1 MAN2A1 MAOB MAP1B MAP2K4 MAP2K5 MAP2K6 MAP3K20 MAP3K5 MAP3K8 MAP4 MAP4K3 MAP4K4 MAP4K5 MAPDA MAPK10 MAPK14 MAPK8 MARCKS MARK3 MAST4 MBD5 MBNL1 MBNL2 MBP MCC MCL1 MCPH1 MCU MCUB MDGA2 MED13 MED13L MED27 MEDAG MEF2A MEGF9 MEIS2 MET METRNL METTL15 MFAP4 MFAP5 MGAT1 MGAT4C MGAT5 MGMT MGP MGST1 MGST3 MICOS10 MICU3 MID1 MIF MINDY2 MIPOL1 MITF MKLN1 MLF1 MLIP MLLT10 MLLT3 MME MMP16 MMP2 MMP28 MMP3 MN1 MNAT1 MNDA MON2 MORF4L1 MORF4L2 MPDZ MRC2 MRFAP1 MROH9 MRPL51 MRPS22 MRTFA MSH4 MSI2 MSRB3 MT-ATP6 MT-ATP8 MT-CO1 MT-CO2 MT-CO3 MT-CYB MT-ND1 MT-ND2 MT-ND3 MT-ND4 MT-ND4L MT-ND5 MT-ND6 MT1X MT2A MTA3 MTAP MTERF1 MTERF4 MTHFD1L MTR MTSS1 MTUS1 MUSK MXRA5 MXRA7 MXRA8 MYADM MYCBP2 MYDGF MYH10 MYL12A MYL12B MYL6 MYL9 MYO1B MYO1D MYO1E MYO1F MYO3B MYO5B MYO6 MYO9A MYOF MYPN MZT2B N4BP2L2 NAA11 NAALAD2 NAALADL2 NABP1 NACA NALCN NAMPT NAV1 NAV2 NAV3 NBAS NBEA NBEAL1 NBL1 NCAM2 NCKAP1 NCKAP5 NCOA1 NCOA2 NCOA7 NCOR1 NCOR2 NDEL1 NDN NDRG1 NDUFA1 NDUFA11 NDUFA13 NDUFAF2 NDUFB10 NDUFB4 NDUFB7 NDUFB8 NDUFC1 NDUFC2 NDUFS5 NEBL NECAB1 NECTIN3 NEDD8 NEDD9 NEGR1 NEK1 NEK11 NEK7 NEMF NF1 NFAT5 NFATC1 NFATC2 NFIA NFIB NFIL3 NFKBIA NFKBIZ NGF NHS NHSL1 NHSL2 NID1 NID2 NIPAL2 NIPBL NKD1 NKTR NLGN1 NLGN4Y NLK NMD3 NME2 NMT2 NNMT NOL7 NOP53 NOS1AP NOVA1 NOVA2 NOX4 NPAS3 NPC2 NPM1 NR2F1 NR3C1 NR3C2 NR4A1 NR4A2 NR4A3 NRF1 NRIP1 NRP1 NRXN3 NSD1 NSMCE2 NT5C2 NT5E NTM NTN1 NTN4 NTNG1 NTRK2 NTRK3 NUBPL NUCKS1 NUCLEOLIN NUMB NUP153 NUP98 NUPR1 NXN OAZ1 ODF2L OGA OGN OLFML2A OLFML2B OLFML3 OMD OPHN1 OSBPL10 OSBPL9 OSMR OSR2 OST4 OVCH1 P4HB PABPC1 PACS1 PAK3 PALLD PALM PALM2AKAP2 PAM PAMR1 PAN3 PAPPA PAPSS2 PARD3 PARD3B PARK7 PARP8 PAX3 PBX1 PBX3 PCBP1 PCCA PCDH10 PCDH11X PCDH15 PCDH18 PCDH7 PCDH9 PCED1B PCF11 PCM1 PCNX1 PCNX2 PCNX4 PCOLCE PCOLCE2 PCSK5 PCSK6 PCSK7 PCYOX1 PDE10A PDE1C PDE3A PDE3B PDE4B PDE4D PDE4DIP PDE5A PDE7A PDE7B PDE8A PDE8B PDGFD PDGFRA PDGFRL PDIA3 PDIA6 PDK4 PDLIM2 PDLIM3 PDLIM5 PDS5A PDS5B PDSS2 PDXDC1 PDZD2 PDZRN3 PDZRN4 PEAK1 PEBP1 PELI2 PER1 PER2 PEX5L PFDN5 PFN1 PGRMC1 PGRMC2 PHACTR1 PHC3 PHF14 PHF21A PHF3 PHIP PHLDB1 PHLDB2 PHLPP1 PHPT1 PI16 PIAS1 PIBF1 PICALM PID1 PIEZO2 PIGL PIGN PIK3C2G PIK3R1 PIP4K2A PIP5K1B PITPNC1 PKN2 PKNOX2 PKP2 PKP4 PLA2G2A PLA2G6 PLAC9 PLAGL1 PLAT PLCB1 PLCB4 PLCE1 PLCG2 PLCL1 PLCXD3 PLD1 PLEKHA2 PLEKHA4 PLEKHA5 PLEKHA6 PLEKHG1 PLPP1 PLPP3 PLTP PLXDC2 PLXNA2 PLXNA4 PLXNC1 PMEPA1 PMP22 PNISR PNLIPRP3 PODN POGZ POLA1 POLR2J3 POLR2L POLR3G PON2 POU2F1 PPA1 PPA2 PPARG PPDPF PPFIBP1 PPIA PPIB PPIC PPM1L PPP1CB PPP1R12B PPP1R14B PPP1R15A PPP2CB PPP2R2A PPP2R2B PPP2R3A PPP3CA PPP3CC PPP4R1 PPP6R3 PRDM16 PRDM2 PRDM5 PRDM6 PRDX1 PRDX2 PRDX5 PRDX6 PRELID2 PRELP PREX2 PRG4 PRH1 PRICKLE1 PRICKLE2 PRIM2 PRKAG2 PRKCA PRKCB PRKCE PRKCH PRKD1 PRKG1 PRKN PRNP PROCR PRR5L PRRX1 PRSS12 PRSS23 PRUNE2 PSAP PSD3 PSMA2 PSMA4 PSMA7 PSMB1 PSMB4 PSME1 PSME4 PSORS1C1 PSPC1 PTBP2 PTBP3 PTCHD4 PTEN PTGDR PTGDS PTGES3 PTGFR PTGIS PTHLH PTK2 PTMA PTMS PTN PTPN11 PTPN12 PTPN13 PTPN21 PTPN4 PTPRA PTPRC PTPRD PTPRE PTPRF PTPRG PTPRJ PTPRK PTPRM PTPRS PTTG1IP PUM2 PXDNL PXN QKI QTMAN R3HDM1 R3HDM2 RAB11A RAB28 RAB3GAP1 RAB8B RABAC1 RABEP1 RABGAP1 RABGAP1L RABGEF1 RAC1 RACK1 RAD51B RADIL RAI2 RALGAPA1 RALGAPA2 RALGPS2 RAMP2 RAN RAP1A RAP1B RAPGEF2 RAPGEF6 RARRES1 RARRES2 RASA1 RASA2 RASAL2 RASD1 RASGRF1 RASGRF2 RASSF8 RB1 RB1CC1 RBFOX2 RBM25 RBM26 RBM3 RBM33 RBM39 RBM6 RBMS1 RBMS2 RBMS3 RBPMS RCAN2 RDX RECK REEP5 RELCH RELN REPS1 RERE RERG REV3L RFTN1 RFX2 RFX3 RFX7 RGL1 RGS20 RGS22 RHOA RHOBTB1 RHOBTB3 RHOU RIC1 RICTOR RIMS2 RIN2 RIPOR2 RIPOR3 RNASE1 RNASE4 RNASEK RNF115 RNF152 RNF175 RNF180 RNF19A RNF217 RNF24 RNF38 RNGTT RNH1 RNLS ROBO1 ROBO3 ROR1 ROR2 RORA RPAP2 RPL10 RPL10A RPL11 RPL12 RPL13 RPL13A RPL14 RPL15 RPL17 RPL18 RPL18A RPL19 RPL21 RPL22 RPL23 RPL23A RPL24 RPL26 RPL27 RPL27A RPL28 RPL29 RPL3 RPL30 RPL31 RPL32 RPL34 RPL35 RPL35A RPL36 RPL36A RPL36AL RPL37 RPL37A RPL38 RPL39 RPL4 RPL41 RPL5 RPL6 RPL7 RPL7A RPL8 RPL9 RPLP0 RPLP1 RPLP2 RPRD2 RPS10 RPS11 RPS12 RPS13 RPS14 RPS15 RPS15A RPS16 RPS17 RPS18 RPS19 RPS2 RPS20 RPS21 RPS23 RPS24 RPS25 RPS26 RPS27 RPS27A RPS27L RPS28 RPS29 RPS3 RPS3A RPS4X RPS5 RPS6 RPS6KA2 RPS6KC1 RPS7 RPS8 RPS9 RPSA RPTOR RRAGA RRAS2 RSPO2 RSRC1 RTN4 RUFY3 RUNX1 RUNX1T1 RUNX2 RYBP RYR2 S100A10 S100A11 S100A13 S100A4 S100A6 S100A9 SAMD11 SAMD4A SAMHD1 SAP18 SASH1 SAT1 SAXO1 SBDS SBF2 SCAF8 SCAPER SCARA5 SCFD1 SCFD2 SCLT1 SCMH1 SCN2A SDC2 SDCBP SDCCAG8 SDF4 SDK1 SEC61B SEC61G SEC62 SELENOM SELENOP SELENOS SELENOW SEMA3A SEMA3B SEMA3C SEMA3D SEMA4A SEMA6A SENP5 SENP6 SENP7 SEPTIN11 SEPTIN7 SERBP1 SERF2 SERPINA3 SERPINF1 SERPING1 SESTD1 SET SETBP1 SETD2 SETD5 SETD7 SETX SF3B6 SFMBT2 SFPQ SFRP2 SFRP4 SGCD SGCZ SGIP1 SGMS1 SGMS2 SH3BGRL3 SH3BP5 SH3D19 SH3PXD2A SH3PXD2B SH3RF1 SH3RF3 SHC3 SHISA6 SHLD2 SHPRH SIK2 SIK3 SIPA1L1 SKAP2 SKIL SKP1 SLC10A1 SLC10A7 SLC12A1 SLC12A2 SLC14A2 SLC16A7 SLC19A2 SLC1A3 SLC20A2 SLC22A3 SLC24A3 SLC25A13 SLC25A3 SLC25A37 SLC25A48 SLC25A6 SLC2A13 SLC37A3 SLC38A1 SLC38A2 SLC39A11 SLC41A2 SLC4A4 SLC4A7 SLC60A2 SLC7A14 SLC7A2 SLC8A1 SLC9A9 SLCO3A1 SLIT2 SLIT3 SLMAP SLPI SMAD3 SMAP2 SMC5 SMCHD1 SMG1 SMG6 SMIM14 SMOC1 SMURF1 SMURF2 SMYD3 SNAP25 SND1 SNED1 SNRPD2 SNTB1 SNTG1 SNX21 SNX24 SNX29 SNX9 SOBP SOCS3 SOD1 SOD2 SOD3 SORBS1 SORBS2 SORCS2 SORL1 SOS1 SOS2 SOX5 SOX6 SP100 SPAG16 SPAG17 SPARC SPARCL1 SPART SPATA6 SPATA7 SPCS1 SPCS2 SPECC1 SPECC1L SPG11 SPIDR SPIN1 SPIRE1 SPOCK1 SPON1 SPSB1 SPTAN1 SPTBN1 SQSTM1 SREBF2 SRGAP1 SRGAP2 SRGN SRI SRP14 SRPK2 SRPX SRPX2 SRSF11 SRSF5 SRSF7 SSB SSBP2 SSH2 SSPN SSR2 SSR3 SSR4 ST13 ST3GAL1 ST3GAL3 ST3GAL5 STAB1 STAC STAG1 STARD13 STARD9 STAT3 STAU2 STIM1 STK17A STK24 STK3 STK32A STK32B STK33 STK38 STK39 STOM STON2 STRN3 STX8 STXBP1 STXBP5 STXBP6 SUCLG2 SUGCT SULF1 SUMF1 SUMO2 SUPT3H SUSD1 SVEP1 SVIL SWAP70 SYF2 SYN3 SYNDIG1 SYNE1 SYNM SYNPO2 SYT1 SYTL4 TACC1 TACR1 TAF1 TAF15 TAF3 TAFA2 TAGLN TAGLN2 TANC2 TANK TAOK3 TASP1 TBC1D12 TBC1D16 TBC1D19 TBC1D22A TBC1D32 TBC1D4 TBC1D5 TBCK TBL1X TBL1XR1 TBX15 TBX18 TCEAL9 TCF12 TCF4 TCF7L1 TCF7L2 TDRD3 TEAD1 TENM1 TENM2 TENM3 TENM4 TENT2 TENT5A TET2 TFCP2 TFPI TGFBR1 TGFBR2 TGFBR3 TGOLN2 THADA THRB THSD4 THSD7A THSD7B TIAM1 TIAM2 TIMP1 TIMP2 TIMP3 TIPARP TLE1 TLE5 TLK1 TLL1 TLN1 TLN2 TMA7 TMBIM4 TMBIM6 TMCC1 TMED10 TMEM108 TMEM109 TMEM117 TMEM131L TMEM132C TMEM135 TMEM14C TMEM233 TMEM258 TMEM43 TMEM50A TMEM59 TMOD1 TMSB10 TMSB4X TMT1A TMTC1 TNFRSF19 TNIK TNKS TNNI3K TNPO1 TNRC6A TNRC6B TNRC6C TNS1 TNS3 TNXB TOMM20 TOMM7 TOX3 TPM1 TPM4 TPPP3 TPRG1 TPST1 TPT1 TRA2A TRABD2B TRAM1 TRAPPC9 TRERF1 TRHDE TRIM5 TRIM9 TRIO TRIOBP TRMT11 TRMT112 TRMT9B TRPC1 TRPC6 TRPM3 TRPM7 TRPS1 TSC22D2 TSC22D3 TSHR TSHZ2 TSPAN4 TSPAN5 TSPO TSPYL2 TTC14 TTC17 TTC21B TTC27 TTC28 TTC3 TTC39C TTC7A TTLL11 TTLL5 TUBA1A TUBA1B TUBB TUBB4B TUBB6 TUT4 TVP23C TWIST2 TXLNG TXN TXNIP TYR TYW1 UACA UAP1 UBA52 UBAP1 UBB UBC UBE2E1 UBE2E2 UBE2K UBE3C UBE4B UBL5 UBR1 UBR2 UBR3 UBR5 UBXN4 UGDH UGGT2 UGP2 ULK4 UMAD1 UNC13C UNC5C UPF3A UQCR10 UQCRB USP12 USP15 USP24 USP25 USP3 USP32 USP34 USP40 USP47 USP53 USP54 USP9Y UST UTRN UTY UVRAG VAT1 VCAM1 VCAN VGLL3 VGLL4 VIM VIT VKORC1 VMP1 VPS13B VPS13D VPS28 VPS54 VPS8 VRK2 VSIR VTI1A VWA8 WAC WASF1 WDFY2 WDFY3 WDPCP WDR27 WDR7 WDR70 WDR83OS WDR86 WIPF1 WNK1 WNT2B WNT5B WRN WSB1 WWC2 WWOX WWP1 WWTR1 XG XPR1 XRN1 XYLT1 YBX1 YBX3 YLPM1 YTHDC2 YWHAB YWHAE YWHAH YWHAZ ZBTB16 ZBTB20 ZBTB35 ZBTB7C ZC3HAV1 ZC4H2 ZCCHC7 ZCWPW2 ZDHHC14 ZDHHC17 ZDHHC21 ZEB1 ZEB2 ZFAND3 ZFAND5 ZFHX3 ZFHX4 ZFP36 ZFP36L1 ZFP36L2 ZFPM2 ZFYVE9 ZHX2 ZHX3 ZMAT3 ZMIZ1 ZMYM2 ZMYM4 ZNF10 ZNF148 ZNF248 ZNF273 ZNF280D ZNF292 ZNF331 ZNF37A ZNF385B ZNF385D ZNF407 ZNF423 ZNF438 ZNF483 ZNF518A ZNF521 ZNF532 ZNF536 ZNF609 ZNF618 ZNF638 ZNF644 ZNF704 ZNF721 ZNF83 ZPLD1 ZRANB3 ZSWIM5 ZSWIM6
Column: jciinsight-9-182352-s094.xlsx-Table_S5-gene

Genes (423): ABCA10 ABCA6 ABCA9 ABCC9 ABI3BP ABLIM1 ACACB ACKR3 ACSL1 ACTB ACTG1 ADAMTS16 ADAMTS5 ADAMTSL1 ADCY2 ADGRB3 ADGRL3 ADK AFF1 AFF3 AHNAK AHR AKAP12 AKAP13 ALDH1A2 ANXA1 ANXA2 ANXA5 APOD ARHGAP15 ARHGAP24 ARHGAP26 ARHGAP29 ARID5B ARRDC3 ASAP2 ATP1A1 ATP8A1 B2M B4GALT1 BCAT1 BICC1 BMPR1B BOC BTG2 C1QTNF7 C1R C1S C3 CAB39L CACNA2D1 CADM2 CBLB CCN1 CCN2 CCNH CCNL1 CD248 CD63 CD99 CDH18 CFD CGNL1 CHL1 CHRDL1 CHRM3 CMSS1 CNTN5 COL12A1 COL1A1 COL1A2 COL3A1 COL4A1 COL4A2 COL6A1 COL6A2 COL6A3 COX6C CRIP1 CRISPLD2 CSF3R CSGALNACT1 CST3 CTNNB1 CXCL14 DACH1 DCN DDX3X DHRS3 DKK2 DLG2 DMD DNAH14 DOCK4 DOK6 DPP4 DUSP1 EBF2 EBF3 ECHDC2 EEF1A1 EFEMP1 EGR1 EID1 ELL2 ELN ELOVL6 EMP1 EMP3 EPB41L2 EPB41L4B EPHA3 EPHA7 ERRFI1 ESRRG EYA1 EYA4 F3 FAM13A FAM227B FAU FBLN1 FBLN2 FBXL7 FCHSD2 FGF10 FGF14 FGF7 FGL2 FHOD3 FILIP1 FILIP1L FKBP5 FLRT2 FMNL2 FOS FOSB FOSL2 FOXO1 FOXO3 FOXP1 FSTL1 FTH1 FTL GPC6 GPNMB GPRC5A GPX4 GRID1 GRID2 GSE1 GTF2B GUCY1A2 HBA1 HBA2 HBB HGF HIPK3 HLA-B HLA-E HS6ST3 IER2 IGFBP5 IGFBP6 IL1RAPL1 INPP4B IQCN ISLR ITGA1 ITM2B ITPR2 JUN JUNB JUND KANK1 KANSL1 KAZN KCNB2 KCND2 KLF9 KLHL29 LAPTM4A LDLRAD4 LEPR LGALS1 LGALS3 LINGO2 LMNA LRP1B LRRC8D LSAMP LTBP4 MACROD2 MAGI3 MARCKS MCL1 MFAP5 MGP MID1 MLF1 MNDA MSI2 MT-ND1 MT-ND3 MT-ND4 MYCBP2 MYL12B MYO5B NACA NAMPT NCAM2 NCKAP5 NCOA1 NEBL NECAB1 NEGR1 NFATC2 NFKBIZ NHSL1 NLGN4Y NOX4 NR4A1 NRP1 NRXN3 NTM NTN4 NTRK3 OLFML2A OSMR PALLD PAM PARD3 PBX1 PCDH11X PCOLCE2 PCSK6 PDE10A PDE3B PDE4D PDGFD PDK4 PDXDC1 PDZRN4 PER1 PHLPP1 PI16 PID1 PIK3R1 PITPNC1 PLAC9 PLCB1 PLCG2 PLIN1 PLPP3 PLXDC2 PLXNC1 PODN PPARG PPP2R2B PRDM6 PRG4 PRKCA PRKCH PRUNE2 PTEN PTGFR PTGIS PTHLH PTPRC RALGPS2 RARRES1 RBMS3 RERG RIMS2 ROBO3 RPL10 RPL11 RPL12 RPL13 RPL13A RPL14 RPL15 RPL18 RPL19 RPL21 RPL22 RPL23 RPL23A RPL24 RPL26 RPL27A RPL28 RPL29 RPL3 RPL30 RPL32 RPL34 RPL35 RPL35A RPL37 RPL37A RPL41 RPL5 RPL6 RPL7A RPL8 RPL9 RPLP1 RPLP2 RPS11 RPS12 RPS13 RPS14 RPS15 RPS16 RPS18 RPS19 RPS2 RPS23 RPS24 RPS25 RPS27 RPS27A RPS27L RPS28 RPS29 RPS3A RPS4X RPS6 RPS7 RPS8 RPS9 RSPO2 RYR2 S100A10 S100A11 S100A4 S100A6 S100A9 SAT1 SDK1 SERPING1 SETBP1 SFRP2 SGCZ SGMS2 SIK2 SIK3 SKIL SLC19A2 SLC24A3 SLC25A48 SLC39A14 SLC4A4 SLC8A1 SLC9A9 SLIT3 SLPI SMCHD1 SMURF2 SNED1 SNTB1 SNTG1 SOD3 SORBS1 SORL1 SPARC SPARCL1 SPOCK1 SPSB1 SRGN SRP14 SSH2 STAT3 STK24 STK32B STOM STXBP6 SYN3 TACC1 TBC1D12 TBX15 TFPI THSD4 TIMP2 TIMP3 TIPARP TMEM108 TMEM131L TMOD1 TMSB4X TMTC1 TNRC6C TNXB TPT1 TRIO TRMT9B TSC22D3 TSHZ2 UAP1 UBC UGGT2 UNC13C UNC5C USP9Y UTRN UTY VCAN VIM VMP1 VPS13B WNT5B YBX3 YWHAZ ZBTB16 ZC3HAV1 ZEB1 ZEB2 ZFAND5 ZFP36 ZFP36L1 ZNF385D ZSWIM5
Column: jciinsight-9-182352-s094.xlsx-Table_S6-gene

Genes (525): AASS ABCA10 ABCA6 ABCA9 ABCB11 ABHD5 ACACB ACER3 ACKR3 ACSL1 ACSL4 ACSS3 ADAMTS16 ADAMTS18 ADAMTS5 ADAMTS9 ADAMTSL1 ADAMTSL3 ADCY5 ADGRB3 ADGRL2 ADGRL3 ADH1B ADIPOQ ADIPOR2 ADIRF AFF4 AGBL4 AHNAK AHR AKAP12 ALDH1A2 ALPK3 AMMECR1 ANKS1B ANKUB1 ANO3 ANTXR1 ANXA1 ANXA2 AOC3 AOX1 APBB1IP APBB2 APOD ARHGAP15 ARHGAP20 ARHGAP26 ARHGAP29 ARHGAP6 ARID5B ARIH1 ARL17B ASPH ATL2 ATOSA ATP1A2 ATP1B3 B2M B4GALT1 BCAT1 BCKDHB BCL2 BCL6 BCLAF1 BMPR1B BRAF BRINP3 BTG2 C1QTNF1 C1R C1S C3 C6 C8orf34 CACNA2D1 CALCRL CAMK1D CAMK2D CARMIL1 CCDC144A CCN1 CCNH CCNL1 CD248 CD34 CD63 CD99 CDC42EP4 CEBPD CEMIP2 CENPP CFD CFLAR CHRM3 CIDEA CIDEC CLMP CMSS1 CNTN4 COL12A1 COL15A1 COL1A1 COL1A2 COL3A1 COL4A1 COL4A2 COL6A1 COL6A2 CPAMD8 CPM CRIP1 CSF3R CST3 CTH CXCL14 CYB5A DACH1 DAPK1 DCN DDX3X DENND2A DHRS3 DKK2 DLC1 DLG2 DMD DNAJA1 DNM1 DNM3 DST DUSP1 DYNC1H1 EBF1 EBF2 EBF3 ECHDC2 EEF1A1 EEPD1 EFEMP1 EFNA5 EGR1 EHBP1 ELL2 ELMO1 ELN ELOVL5 EMILIN2 EMP1 EMP3 EPHA3 EPHA7 ERRFI1 ESR1 ETF1 EYA1 EYA4 F13A1 FAM13A FAM184A FAM227B FAR2 FBLN1 FBLN2 FBN1 FBXL7 FGF10 FGF14 FGF7 FGFR2 FHIT FHL1 FILIP1L FKBP5 FLRT2 FMO2 FOS FOSB FOSL2 FOXO1 FOXO3 FOXP1 FRMD4B FSTL1 FTL G0S2 GABRE GAREM1 GAS7 GBE1 GHR GLRX GLUL GPAM GPAT3 GPC6 GPHN GPNMB GPX4 GRID2 GRIK2 GRK3 GRK5 GSE1 GSN GTF2B GUCY1A2 GYG2 HBA1 HBA2 HBB HEBP2 HIPK3 HIVEP3 HK2 HLA-B HLA-E HS6ST3 IER2 IFRD1 IGFBP5 IGFBP6 IL6ST INPP4B IRAK3 IRS2 ITGA11 ITGBL1 ITIH5 ITPR2 JUN JUNB JUND KANK1 KANSL1 KCNB2 KCNT2 KDM5D KDM6A KLF2 KLF4 KLF9 KLHL29 LAMA2 LAMA4 LAMB1 LDB2 LDLR LGALS1 LGALS3 LIFR LIMCH1 LPAR1 LPL LRP1B LSAMP LTBP4 LVRN LYPLAL1 MAML2 MAML3 MAN1A1 MAOA MAOB MAP2K6 MAP3K5 MAPK10 MARCKS MBNL1 MCL1 MFAP5 MID1 MLF1 MLXIPL MNDA MPDZ MPPED2 MT-ND3 MT1X MUSK MYCBP2 MYO5B NABP1 NACA NAMPT NCAM2 NCKAP5 NDEL1 NDRG1 NEBL NECAB1 NFIL3 NFKBIZ NHS NHSL1 NLGN4Y NOX4 NPAS3 NPR3 NR4A1 NR4A3 NRP1 NRXN3 NTM NTN4 NTRK3 NUP98 OLFML2A OSMR PABPC1 PAK3 PALM2AKAP2 PALMD PAM PBX1 PCDH7 PCK1 PCNX1 PCOLCE2 PCSK5 PDE3B PDGFD PDK4 PDXDC1 PDZRN3 PER1 PFKFB1 PFKFB3 PIEZO2 PIK3R1 PLA2G6 PLAC9 PLCB1 PLCG2 PLEKHA5 PLIN1 PLIN5 PLPP3 PLXNA4 PMP22 POU6F2 PPARG PRDX6 PRELID2 PRG4 PRKAR2B PSMA1 PTEN PTGER3 PTGIS PTHLH PTPN14 PTPRC PTPRG PTPRK PTPRS RALGAPA2 RANBP2 RASGRF2 RBMS3 RBPJ RBPMS RERG RFX3 RGCC RGS6 RHOBTB3 RIGI RIPOR2 ROCK2 RPL10 RPL11 RPL12 RPL13 RPL13A RPL14 RPL19 RPL26 RPL27A RPL3 RPL30 RPL32 RPL34 RPL35A RPL37 RPL37A RPL41 RPL5 RPL7A RPL8 RPLP1 RPP38 RPS12 RPS14 RPS15 RPS18 RPS23 RPS24 RPS25 RPS27 RPS27A RPS27L RPS3A RPS4X RPS8 RSPO2 RTN4 S100A10 S100A11 S100A4 S100A6 S100A9 SAT1 SAV1 SCARA5 SDC2 SDK1 SELENOP SEMA3A SEMA3C SEPTIN11 SETBP1 SFRP4 SGCG SGCZ SH3PXD2A SHISA6 SIK2 SIPA1L1 SLC14A2 SLC16A7 SLC19A2 SLC1A3 SLC24A3 SLC25A25 SLC38A2 SLC7A6 SLC7A6OS SLIT3 SMAP2 SMCHD1 SMIM3 SMOC1 SMURF2 SNED1 SNTG1 SOD2 SORBS1 SORL1 SPATS2L SPOCK1 SPON1 SPSB1 SPTBN1 SRGN SRPX SRSF7 SSH2 STARD13 STAT3 STK24 STK32B STOM STX11 STXBP6 SVEP1 SVIL SYN3 TACC1 TACC2 TANK TBC1D12 TBL1Y TGFBR2 TGFBR3 THSD4 TIMP2 TIMP3 TIPARP TLE1 TLL1 TLN2 TMEM132C TMEM164 TMOD1 TMSB4X TMTC1 TNFAIP8 TNS1 TNXB TOP1 TP63 TPRG1 TPT1 TRA2B TRIO TRMT9B TSC22D3 TSHZ2 TSKU TXLNG TXNIP UAP1 UGP2 UNC13C UNC5C USP15 USP53 USP9Y UTRN UTY VIM VIT VMP1 WTAP WWP1 YBX3 YWHAZ ZBTB16 ZFAND5 ZFP36 ZFP36L1 ZNF331 ZNF385B ZNF704
Column: jciinsight-9-182352-s094.xlsx-Table_S8-gene

Paper: PMC11665563 (part 2 of 2)
